Paper: PMC12066557
Source: Rummagene, which extracts columns of genes from supplementary tables. Genes are given as human symbols even where the study used another organism, and not in the table's order.

Column: Table1.xlsx-Table_S4-Unnamed_4
Genes (1129): ABAT ABCA12 ABCG5 ABCG8 ABHD17C ABHD2 ABTB3 ACAD9 ACAP1 ACAT2 ACER1 ACHE ACP6 ACP7 ACSBG1 ACSF2 ACSM3 ACTBL2 ADAM11 ADAMTS14 ADCY2 ADGRF4 ADGRG1 ADGRG5 ADGRV1 ADH6 ADSS1 AGAP2 AJUBA AKAP3 ALDH2 ALKAL2 ALOXE3 AMMECR1 ANKRD22 ANKRD53 ANKRD65 ANO3 ANO9 ANXA9 AP1M2 AQP1 AQP5 ARAP2 ARHGAP33 ARHGAP9 ARHGEF16 ARHGEF19 ARHGEF28 ARHGEF4 ARHGEF5 ARID3A ARL4C ARMC12 ARMH4 ARPP21 ARSB ARSH ARSL ART4 ASF1B ASPM ASPRV1 ATAD5 ATG4D ATG9B ATP10B ATP13A4 ATP2B2 ATP6V0A4 ATP6V1B1 ATP8A1 AURKB AVPR1A B4GALNT4 BAIAP2L1 BAIAP3 BAMBI BARD1 BARX2 BCKDHB BCL11A BCO1 BDH1 BEX5 BFSP2 BICDL1 BICDL2 BIRC5 BLK BMERB1 BNC1 BNIP5 BNIPL BPIFB6 BPIFC BRAF BRINP1 BRME1 BSPRY BTBD3 BTC BUB1 BUB1B C1QTNF12 C2CD4D C5orf58 C7orf57 CA4 CA8 CA9 CACNA1F CACNA1S CACNA2D3 CADM4 CALHM4 CAMK2N1 CAMSAP3 CAPN8 CAPS CARNS1 CASKIN1 CATSPER4 CATSPERG CBLC CBS CCDC120 CCDC158 CCDC181 CCDC183 CCDC57 CCDC85C CCDC87 CCL1 CCL22 CCL26 CCL4 CCL5 CCNA2 CCNB1 CCNB2 CCND2 CCNJ CCR10 CCR3 CCR4 CCR7 CD164L2 CD19 CD1A CD1B CD1E CD2 CD24 CD247 CD27 CD28 CD300H CD38 CD3D CD3E CD3G CD40LG CD5 CD52 CD6 CD7 CD72 CD74 CD84 CDC20 CDC50B CDC6 CDCA3 CDCA5 CDCA7 CDCA8 CDCP1 CDH1 CDH23 CDH3 CDHR2 CDK1 CDK6 CDS1 CEACAM19 CELF6 CELSR2 CEND1 CENPE CENPF CEP55 CERS3 CERS4 CES3 CES4A CFAP46 CFAP90 CGN CH25H CHAC1 CHL1 CHMP4C CHP2 CIDEA CIITA CISH CITED4 CLDN1 CLDN23 CLDN3 CLDN4 CLEC10A CLEC7A CLIP4 CLSPN CMTM5 CNKSR1 CNN2 CNNM1 CNTF CNTRL COBL COL11A1 COL11A2 COL13A1 COL17A1 COL26A1 COL2A1 COL7A1 COLQ CORIN CORO1A COX7B CPA4 CRACDL CRIP3 CRTAC1 CRYBG1 CRYBG2 CRYM CSDC2 CST6 CST7 CTSW CWH43 CX3CR1 CXADR CXCR3 CYFIP2 CYP17A1 CYP24A1 CYP27B1 CYP2S1 CYP4F22 CYP51A1 DAAM1 DBF4B DCLK3 DCST1 DEF6 DENND11 DENND2D DEPDC1 DEPDC1B DESI1 DGAT2L6 DHCR24 DHCR7 DIAPH3 DKK1 DLGAP5 DLX1 DLX2 DLX3 DMKN DNA2 DNAJC6 DNASE1L2 DRC10 DSC2 DSC3 DSG2 DSG3 DSP DTNB DUOX1 DUOXA1 DUSP14 DUSP2 E2F2 E2F8 EARS2 ECI1 EDARADD EDNRA EFHD1 EFNA3 EFNA4 EFNB3 EFR3B EGR2 EGR3 EHF ELF5 ELMO3 ELOVL1 ELOVL3 EMC9 EMID1 EMILIN3 EMP2 ENC1 ENDOU ENHO ENPP3 EPB41L4B EPCAM EPHA1 EPHA4 EPHB6 EPM2AIP1 EPN3 EPPK1 ERBB3 ERCC6L ESPL1 ESPN ESRP1 ESRP2 ESYT3 ETV4 ETV5 EVPL EXO1 EZH2 F2RL1 F2RL3 FA2H FAAH FABP9 FADS3 FAM110A FAM167A FAM169A FAM217A FAM228B FAM234B FAR2 FASLG FAT2 FBN2 FBP2 FBXO2 FBXO44 FBXO5 FCHO1 FDPS FFAR2 FGFR2 FGFR3 FGFR4 FHDC1 FHIP1A FHOD3 FKBP1B FLT3 FMN1 FMO2 FOXE1 FOXE3 FOXM1 FOXQ1 FREM2 FRMPD1 FRRS1 FSTL4 FUT1 FZD10 FZD3 GABRD GABRP GABRR3 GAL3ST1 GALNT14 GAMT GAN GARNL3 GATA3 GBP1 GCGR GCNT4 GCSAM GDPD3 GFRA1 GFRA3 GGT7 GINS2 GJA9 GJB1 GJB3 GJB4 GJB5 GJB6 GLIS1 GNAL GNMT GOLT1A GPR132 GPR143 GPR157 GPR18 GPR39 GPR75 GPRC5D GPRIN2 GRB7 GRHL1 GRHL2 GRHL3 GRIN3B GRIP1 GRTP1 GRXCR2 GSDMA GSDMC GSE1 GSTP1 GTF2IRD1 GTSE1 GUCY2C GVQW3 GZMH GZMM H1-0 H2AC18 H4C6 HAPLN1 HDAC10 HEPACAM2 HEPHL1 HES5 HEYL HHAT HJURP HKDC1 HLA-DMA HLA-DOA HLA-DRA HMGA1 HMGCR HMGCS1 HOMER2 HOXC13 HOXD11 HS3ST6 HSBP1L1 HSF5 HSH2D HSPA4L ICOS IFITM10 IFNLR1 IGSF9 IKZF2 IL12RB1 IL15 IL15RA IL1R2 IL20RA IL2RB IL2RG IL36R IL37 IL38 IL4I1 ILDR1 INAVA INHBA INSC INSIG1 IQANK1 IRF1 IRF6 IRF8 IRX4 ITGA10 ITGB7 ITK ITPR3 ITPRID1 ITPRID2 IYD JAML JARID2 JMJD7 JUP KANK4 KANTR KASH5 KBTBD8 KCNA3 KCNAB3 KCNC4 KCNG2 KCNJ10 KCNK10 KCNK2 KCNK7 KCTD1 KCTD14 KCTD4 KDF1 KIF11 KIF14 KIF15 KIF18B KIF20A KIF21A KIF22 KIF2C KIF5C KIF6 KIFC1 KIRREL3 KLC3 KLHDC8A KLHL17 KLK11 KLK12 KLRG2 KNL1 KPLCE KPRP KRABD3 KREMEN2 KRT1 KRT10 KRT14 KRT15 KRT25 KRT27 KRT28 KRT32 KRT33A KRT36 KRT5 KRT71 KRT72 KRT73 KRT74 KRT77 KRT78 KRT79 KRT8 KRT80 KRT82 KRT83 KRT84 KRTAP11-1 KRTAP13-3 KRTAP15-1 KRTAP19-2 KRTAP24-1 KRTAP27-1 KRTAP3-3 KRTCAP3 LAD1 LAG3 LAMB3 LAMP3 LARGE2 LASP1NB LBH LCA5 LCE7A LCK LEF1 LEKR1 LGR5 LGR6 LHFPL5 LHX2 LIME1 LIMK2 LIPH LIPM LLGL2 LMNB1 LMO1 LMO7 LPAR2 LPAR3 LPAR5 LRATD1 LRP2 LRRC15 LRRC23 LRRC25 LRRTM1 LSAMP LSR LSS LTB4R LUZP2 LY6E LY6G6C LYPD3 LYPD5 LYPD6 LYPD6B LYZ LZTS1 MAB21L3 MAB21L4 MACROH2A2 MAP2 MAP4K1 MAP7 MAPK13 MAST1 MAT1A MATK MBOAT2 MBOAT7 MCEMP1 MCM8 MCMDC2 MCOLN2 MDK MEGF11 MELK MESP2 MEST MFAP3L MFSD2A MGAT3 MIA MICALL2 MIXL1 MKI67 MMP17 MOGAT3 MOXD1 MPIG6B MPL MPPE1 MPV17L MPZL2 MPZL3 MROH6 MS4A1 MS4A7 MSX2 MTCL3 MXRA5 MYB MYBL2 MYCL MYCN MYH7B MYL6B MYLK2 MYO10 MYO1G MYO5B MYOZ1 MYRFL NAPSA NCCRP1 NCKAP5 NCR3 NDC80 NDP NEBL NECTIN4 NEFH NEK11 NEK2 NELL2 NEUROD2 NGFR NHERF1 NIPAL1 NKD1 NKX6-1 NKX6-2 NLRC3 NLRC5 NOX1 NOX5 NOXA1 NPPC NPY4R NR1I3 NR2E1 NRG1 NRG2 NRG4 NRGN NRIP2 NRTN NSUN7 NTF4 NUAK2 NUP210 NUSAP1 NXPH2 OR51E1 ORAI2 ORC1 OTOP3 OTX1 OVOL1 OVOL2 P2RY1 PADI1 PADI3 PADI4 PAK1 PAK6 PANK1 PAPLN PAQR5 PARD6B PARVG PCDH1 PCDH20 PCLAF PCSK1N PCYT1B PDE7A PDLIM2 PDZD2 PDZK1 PDZK1IP1 PENK PERM1 PEX16 PGA5 PGLYRP3 PGR PHGDH PIANP PIGB PIGZ PIK3C2G PIK3R2 PIK3R6 PKP1 PKP2 PKP3 PLA2G2E PLA2G3 PLA2G4B PLA2G4E PLA2G4F PLB1 PLCB2 PLCH2 PLD4 PLEKHG6 PLK3 PLLP PLPP4 PLPPR3 PLS1 PLXNB1 PNLIPRP3 PNPLA1 PODNL1 POLQ POP1 PPFIA3 PPFIBP2 PPIF PPP1R13L PPP1R14D PPP2R2B PRC1 PRDM1 PRELID3A PRF1 PRKX PRLR PRR11 PRR15L PRR16 PRR19 PRR22 PRR9 PRRG2 PRRT3 PRSS12 PRSS22 PRSS8 PSAPL1 PSAT1 PSD PSD2 PSD4 PSMB8 PSMB9 PSORS1C2 PSRC1 PTGER4 PTK6 PTK7 PTP4A3 PTPN7 PTPRC PTPRCAP PTPRF PTPRZ1 RAB11FIP4 RAB25 RAB27B RAB36 RAB37 RAB38 RAC3 RAD54L RAI1 RAMP1 RAP1GAP2 RAPGEFL1 RARB RARG RASAL3 RASSF7 RBBP8NL RDH12 REEP4 REEP6 RELT RETN RGS12 RGS14 RGS18 RGS20 RGS22 RHBG RHEX RHOF RHOH RHOV RIPK4 RMI2 RNF149 RNF150 RNF222 RNF223 RNF39 RNF43 ROBO2 RORA RORC RRM2 RSPH14 RSPO4 RUMY1 RUNDC3A RUNX3 S1PR5 SACK1A SACK1B SACK1C SACK1D SACK1F SACK1G SACK1H SAMD11 SAMD12 SAPCD2 SBSN SCARB1 SCN4B SCN9A SCNN1A SDC1 SDR9C7 SEC14L4 SEC14L6 SELENBP1 SEMA4A SEMA4B SEMA7A SEPTIN1 SEPTIN4 SERPINA12 SERPINB5 SERPINB7 SERPINF2 SERTAD4 SEZ6 SFN SGO1 SH2D1B SH2D2A SH3BP1 SH3GL3 SH3RF2 SH3TC2 SHC3 SHC4 SHISA2 SHMT1 SHOC1 SHROOM3 SINHCAF SIT1 SLA SLAIN1 SLC12A2 SLC14A1 SLC15A1 SLC16A11 SLC17A7 SLC19A3 SLC20A2 SLC22A23 SLC22A31 SLC22A5 SLC25A22 SLC27A3 SLC27A4 SLC28A3 SLC2A1 SLC2A11 SLC2A12 SLC34A3 SLC36A2 SLC38A3 SLC44A3 SLC45A3 SLC45A4 SLC46A2 SLC4A9 SLC5A10 SLC5A8 SLC5A9 SLC60A2 SLC7A8 SLC9A2 SLCO4C1 SLITRK6 SMAGP SMIM5 SMPDL3B SMTNL2 SOAT1 SORL1 SORT1 SOSTDC1 SOWAHB SOX10 SOX12 SOX21 SOX6 SOX9 SP6 SPAG5 SPDL1 SPEF2 SPIB SPINK5 SPINK6 SPINT1 SPINT2 SPIRE2 SPN SPNS3 SPTBN2 SPTBN4 SQLE SRCIN1 ST14 STAG3 STAP2 STARD10 STARD5 STK32C STRA6 STXBP2 SULT2B1 SULT4A1 SUSD2 SUSD3 SYCN SYNGR1 SYNGR2 SYTL1 TACC3 TACSTD2 TAP1 TARS3 TAS1R3 TBC1D10C TCAF2 TCAP TCF19 TCF7 TCHH TCHHL1 TDP1 TEKT1 TENM2 TERT TEX14 TFAP2A TFAP2C TFAP2E TFDP2 TGFA TGM1 TGM3 TGM5 TGM6 TGM7 THEM5 TIFAB TINCR TJP3 TK1 TLCD1 TLCD4 TLR9 TLX1 TM4SF5 TM7SF2 TMC8 TMEM102 TMEM116 TMEM120B TMEM121B TMEM132C TMEM139 TMEM144 TMEM177 TMEM178A TMEM184A TMEM229B TMEM51 TMEM54 TMEM79 TMEM86A TMEM95 TNF TNFRSF18 TNFRSF19 TNFRSF4 TNFRSF8 TNIK TNK1 TNS4 TOP2A TP53I3 TP63 TP73 TPD52L1 TPX2 TRAF3IP3 TRAF4 TRIM14 TRIM29 TRIM36 TRIM6 TRIM9 TROAP TRPV3 TSTD1 TTC39B TTC39C TUBA4A TUBA8 TUBB3 TUFT1 TULP1 TXK TYRO3 UBASH3A UBD UBXN2A UCHL1 UHRF1 UNC13D UNC93A UPK3B USP2 UTS2R VDR VILL VIPR1 VMAC VRK1 VSIG8 VSNL1 VTCN1 VWA7 WDHD1 WIF1 WNK3 WNT10A WNT3 WNT3A WNT5A WNT5B WNT6 WNT7B WWC1 XKRX YBX2 YOD1 ZAP70 ZBP1 ZBTB25 ZBTB3 ZBTB37 ZC2HC1B ZDHHC21 ZGRF1 ZNF215 ZNF296 ZNF608 ZNF683 ZNF750 ZNF84 ZNHIT2 ZPBP2

Column: Table1.xlsx-Table_S4-Unnamed_5
Genes (194): A4GALT ABL1 ACADL ACKR2 ACKR3 ACSL4 ACYP2 ADAM9 ADAMTS2 ADAMTS5 ADM AGTR1 AIDA ALPK2 ANGPTL5 ANK2 ANTXR2 ANXA5 ARC ARL14EPL ASIP BCAT1 BDKRB2 C1QTNF1 C5AR2 CABP7 CCDC3 CCR1 CD276 CD300A CD34 CD55 CD58 CDA CDKL1 CFAP300 CFAP70 CHODL CHRDL1 CILP CLEC12B CLEC4D CLTRN CPEB1 CPNE8 CPT1A CRISPLD2 CST3 CTSK DACT2 DCN DISP1 DRC8 DSE ECM2 EEIG2 EFCC1 ELAPOR2 ELN EML1 EPDR1 EVC FAM107A FAM180A FAM20A FBLIM1 FBLN2 FBN1 FKBP5 FLRT2 FMOD FSTL1 FUCA2 GALNT15 GALNT16 GAS1 GEM GFPT2 GPR153 GRID1 GUSB HENMT1 HEXIM2 HFE HIC1 HOXC4 HOXC5 HOXC6 HOXC8 HPCAL1 HTRA1 IGFBP6 INSL6 ITGA11 ITGA5 JAZF1 KCNA6 LPAR1 LRRC3 LRRC75A LVRN LYVE1 MAMDC2 MAOB MBOAT1 MCL1 MEDAG MFAP5 MTARC2 MTUS2 MYDGF MYMX NCF4 NDRG1 NECTIN3 NGEF NID1 NTN4 NTNG2 OCA2 OGFRL1 OPTN P4HA3 PALM PBX3 PCSK5 PDE1A PDK4 PEPD PI16 PKD2 PLA2G2C PLOD2 PNMT POPDC3 PPIC PPP1R36 PRDM8 PRG4 PRKD1 PROS1 PTGIS PTPRD PTPRU RAI2 RASD1 RASSF8 RFTN2 RFX2 RHOQ RILP SCARA5 SCHIP1 SCRN1 SELENOP SEMA3C SERPINE1 SESTD1 SFRP4 SFXN1 SIRPA SLC13A4 SLC28A1 SLC29A1 SLC38A5 SNX7 SPAAR SPON2 SPSB1 ST8SIA5 STX2 SULT1A1 SULT1B1 SYN3 SYNC TGFBI THBS3 THY1 TIMP2 TMEM232 TMEM255A TMEM47 TNNT1 TNXB TPPP3 TPST1 TRIP10 TSC22D3 VASH2 VNN2 WIPF3 ZCCHC24 ZDHHC1 ZDHHC2

Column: Table1.xlsx-Table_S4-Unnamed_6
Genes (888): ABCA12 ABCC11 ABCG5 ABCG8 ABHD2 ABTB2 ACAT2 ACER1 ACOT7 ACP3 ACP6 ACP7 ACSBG1 ACSL3 ACSM3 ACTBL2 ACVR2B ACY1 ADCY2 ADGRF4 ADGRG1 ADH6 AGAP2 AGO2 AGR2 AHCY ALOX12B AMMECR1 ANKRD22 ANKRD35 ANKRD9 ANO3 ANXA8L1 ANXA9 AP1M2 ARAP2 ARHGEF19 ARHGEF26 ARHGEF4 ARHGEF5 ARID3A ARMH4 ARPC5L ARSL ASB13 ASCL2 ASCL4 ASGR1 ASPM ASPRV1 ASS1 ASTN2 ATG4D ATG9B ATP13A4 ATP13A5 ATP1B3 ATP2B2 ATP4A ATP6V0A4 ATP6V1C2 ATP6V1E1 AURKA AZGP1 B4GALNT4 B4GALT3 BAIAP2L1 BAMBI BARX2 BCKDHB BCL11A BCL2L14 BEX5 BICDL2 BIRC5 BLVRA BMAL1 BNC1 BNIP5 BNIPL BPGM BPIFC BRCA1 BSPRY BST1 BTC BUB1B BZW2 C1QTNF12 C7orf57 CA2 CA4 CAMK2A CAMSAP3 CAPG CASP14 CBLC CBLL1 CBS CCDC157 CCDC87 CCL22 CCNA2 CCNB1 CCNB2 CCND2 CD19 CD44 CD82 CDC14A CDC20 CDC25A CDC42BPG CDC50B CDCA3 CDCA8 CDCP1 CDH1 CDHR2 CDK1 CDK6 CDKN1A CDS1 CDSN CEACAM19 CECR2 CELF6 CENPE CENPF CEP170B CEP55 CERS4 CERS5 CES3 CES4A CFAP157 CGN CHAF1B CHN2 CHTF18 CITED4 CKM CKMT1A CLDN1 CLDN3 CLDN4 CLDN7 CLDN8 CLEC1B CLIC3 CLSPN CMTM8 CNFN CNKSR1 CNNM1 COA7 CRABP2 CRACDL CRELD2 CROT CRYBG2 CSDC2 CST6 CTNNBIP1 CTPS1 CXADR CYB561 CYFIP2 CYP11A1 CYP27C1 CYP2S1 CYP4F22 CYP4X1 CYP51A1 CYRIA DCAKD DCBLD1 DCST1 DENND11 DENND1B DENND2C DENND2D DEPDC1B DEPDC7 DESI1 DESI2 DGAT2L6 DHCR7 DHRS7 DIO2 DIRAS3 DLX1 DLX2 DLX3 DLX4 DMKN DNA2 DNAJC12 DNAJC6 DNASE1L2 DSC2 DSC3 DSG2 DSG3 DSP DUSP4 E2F1 E2F2 E2F8 EARS2 ECHDC1 ECI1 EDEM1 EFNA3 EFNA4 EGLN3 EGR3 EHF EIF4E2 ELAPOR1 ELF5 ELMO3 ELOVL1 ELOVL3 ELOVL4 EMB EMP2 ENC1 ENDOU ENPP3 ENTPD3 EPB41L4B EPB41L5 EPCAM EPHA1 EPHB3 EPHB6 EPN3 ERBB3 ERCC6L EREG ERICH2 ESPL1 ESRP1 ESRP2 ESYT3 ETNK2 ETV2 ETV4 ETV5 EXOG EXOSC5 EZH2 F2RL1 F2RL3 FA2H FADS6 FAIM2 FAM107B FAM110A FAM131C FAM167A FAM169A FAM234B FAM78B FDPS FGFBP1 FGFR2 FGFR3 FGFR4 FHDC1 FHIP1A FKBP1B FKBP6 FMN1 FMO2 FMO4 FMO5 FOSL1 FOXA1 FOXM1 FUT1 FZD10 FZD3 GAL3ST1 GALE GALNT14 GAN GATA3 GDPD3 GET4 GGT1 GINS2 GJB3 GJB4 GJB5 GLB1L2 GLIS1 GLT1D1 GLTP GLYATL2 GNMT GOLGA7B GPAT2 GPR143 GPR157 GPR15LG GPR39 GPRIN2 GPX2 GRB7 GRHL1 GRHL2 GRHL3 GRIN1 GRIN3B GRIP1 GRTP1 GRXCR2 GSC2 GSDMA GSE1 GTF2IRD1 GUCA1A GUCY2D H1-0 H2BC5 H4C6 HDAC10 HDDC3 HEPHL1 HES2 HES3 HES5 HIGD1B HILPDA HJURP HMGA1 HMGCR HMGCS1 HNRNPAB HOMER2 HOOK1 HOXC13 HOXD10 HOXD11 HPDL HPN HR HS3ST3B1 HSBP1L1 HSD17B14 HSD17B2 HSPA4L HUNK HYCC2 IDE IFITM10 IFNLR1 IGFBP1 IGSF5 IGSF9 IL1RN IL20RA IL38 ILDR1 INAVA IRF6 IRX2 IRX3 IRX4 IRX6 ITGB6 ITPRID1 IYD JARID2 JUP KASH5 KCNIP1 KCNK1 KCNK2 KCNK7 KCNMA1 KCTD1 KCTD14 KCTD15 KDF1 KIF11 KIF14 KIF15 KIF18B KIF20A KIF22 KIF2C KIFC1 KLC3 KLHDC8A KLHL40 KLK11 KLK12 KLRG2 KMO KPLCE KPNA6 KREMEN1 KRT1 KRT14 KRT15 KRT17 KRT222 KRT24 KRT25 KRT27 KRT28 KRT32 KRT36 KRT5 KRT6B KRT7 KRT72 KRT73 KRT78 KRT79 KRT80 KRT82 KRT84 KRTAP13-3 KRTAP15-1 LAD1 LAMC2 LAMP3 LARGE2 LGR4 LGR6 LHX2 LIMK2 LIPH LIPM LIPN LLGL2 LMNB1 LMTK3 LPAR2 LPAR5 LPCAT3 LRG1 LRP2 LRRC2 LRRC26 LSR LY6E LY6G6C LY75 LYPD3 LYPD5 LYPD6 LYPD6B MAB21L3 MAB21L4 MACROH2A2 MAGIX MALL MAP3K9 MAP7 MAPK13 MAPK6 MAPK8IP2 MAPT MARCHF3 MARVELD3 MAT1A MBOAT2 MC5R MCTP2 MEGF11 MFAP3L MFSD6 MIA MIXL1 MKI67 MLPH MMS22L MOGAT3 MPIG6B MPL MPP7 MPZL3 MREG MSX2 MT2A MUC15 MVD MYB MYCN MYL6B MYMX MYO5B MYO7B MYOZ1 MYRFL N4BP3 NCCRP1 NDUFA11 NECTIN4 NEFH NEK10 NEK11 NEK2 NEUROD2 NGEF NHERF1 NIM1K NIPAL1 NIPAL4 NKPD1 NKX6-1 NOD2 NOS1 NPPC NRG2 NRTN NSUN4 NSUN7 NT5C NTF4 NUDT21 NXPH4 ODC1 OIP5 ORC1 OSBPL3 OTOP3 OTUB2 OTX1 OVOL1 OVOL2 PA2G4 PACSIN3 PADI3 PADI4 PAFAH1B3 PAK4 PANK1 PAQR5 PARD6B PATJ PCDH20 PDE12 PDE7A PDK3 PDLIM2 PDZK1 PENK PERM1 PEX16 PEX7 PFKFB2 PGLYRP3 PHAF1 PHETA1 PHGDH PHGR1 PHLDA2 PIANP PIGM PIK3AP1 PIM1 PIMREG PKP1 PKP3 PLA2G2E PLA2G3 PLA2G4B PLA2G4E PLAUR PLCH2 PLEK PLEKHG6 PLK3 PLP2 PLPP4 PLPP6 PLPPR4 PLS1 PMVK PNPLA1 POC1A POR POU2F3 PPIF PPME1 PPP1R14C PPP1R14D PRC1 PRDM1 PRELID1 PRKX PRLR PRR15L PRSS12 PRSS22 PRSS27 PRSS8 PSAPL1 PSAT1 PSD PSMB5 PSORS1C2 PSPH PTBP3 PTGES2 PTK6 PTK7 PTPMT1 PTPN3 PTPRF PXMP4 RAB11FIP4 RAB15 RAB17 RAB19 RAB25 RAB27B RAB38 RAB3IP RACGAP1 RAP1GAP RASSF6 RASSF7 RBBP8NL RBM47 RBMX RCC1 RDH12 REEP4 REEP6 RELT RFWD3 RGS12 RGS14 RHBG RHCG RHOD RHOU RHOV RHPN2 RIMS1 RIOK1 RIPK4 RND2 RNF121 RNF128 RNF149 RNF222 RNF223 RNF39 RNF43 RORA RORC RPLP0 RPS29 RUMY1 RUNDC3A S100A14 S100A2 S100A7 S1PR3 S1PR5 SACK1A SACK1B SACK1C SACK1D SACK1G SACK1H SAMD11 SAPCD2 SBSN SCARB1 SCGB2A2 SCML4 SCNN1A SCNN1B SDC1 SDCBP2 SDF2L1 SDR9C7 SEC11C SEC14L4 SEC14L6 SELENBP1 SEMA4A SERPINA1 SERPINA12 SERPINB12 SERPINB4 SERPINB5 SERPINE2 SERTAD4 SFN SGPL1 SH2D4A SH3RF2 SHROOM3 SLC11A2 SLC12A8 SLC13A2 SLC16A11 SLC16A12 SLC16A3 SLC17A7 SLC22A23 SLC22A31 SLC22A5 SLC25A43 SLC25A5 SLC26A2 SLC26A9 SLC27A4 SLC28A3 SLC2A11 SLC30A1 SLC31A1 SLC31A2 SLC38A3 SLC39A2 SLC3A2 SLC45A4 SLC46A1 SLC46A2 SLC4A9 SLC5A8 SLC5A9 SLC61A1 SLC7A11 SLC7A8 SLC9A2 SLCO3A1 SMAGP SMIM5 SMPDL3B SNRNP25 SNX30 SOAT1 SORT1 SOWAHB SP5 SP6 SPAG5 SPC24 SPDEF SPINK6 SPINT1 SPINT2 SPIRE2 SPTBN2 SPTBN4 SQLE SRM SRPK1 SRRM3 SSR4 ST14 STAP2 STARD10 STEAP1 STEAP2 STPG1 STRN STXBP2 STYXL1 SULT2B1 SULT4A1 SURF6 SUSD2 SYCN SYNGR1 SYNGR2 SYT5 SYTL1 TACSTD2 TAF4B TAS1R3 TAT TCF19 TCHH TCP11 TDP1 TEKT1 TFAP2A TFAP2B TFAP2C TFDP2 TGFA TGM1 TGM3 TGM5 TGM6 TINCR TJP3 TLCD1 TLCD4 TLE4 TM7SF2 TMC4 TMCC3 TMEM101 TMEM102 TMEM116 TMEM121B TMEM125 TMEM126A TMEM139 TMEM154 TMEM184A TMEM229A TMEM229B TMEM238 TMEM40 TMEM41A TMEM45B TMEM54 TMEM79 TMEM86A TMEM97 TMPRSS11E TMPRSS13 TMPRSS2 TNK1 TNNC2 TOM1L1 TOP2A TP53INP2 TP63 TP73 TPD52L1 TPX2 TRABD TRAF4 TRIM14 TRIM29 TRIM36 TROAP TRPV3 TRPV4 TRPV6 TSR1 TSTD1 TTC39A TTC39B TTC39C TTC6 TTPAL TUBA4A TUBA8 TUBB3 TUFT1 TULP1 UBE2H UBXN2A UCK2 UHRF1 UNC5A UNC93A URB2 URM1 USP43 VANGL1 VANGL2 VDR VIPR1 VSIG8 VSNL1 VWA7 WDR31 WFDC5 WNT3 WNT3A WNT5A WNT7B WWC1 XKRX YOD1 ZAR1 ZDHHC19 ZDHHC21 ZNF185 ZNF750 ZNF793

Column: Table1.xlsx-Table_S4-Unnamed_7
Genes (1093): A2M ABCA6 ABCB6 ABCC9 ABCG2 ABI3BP ABL1 ABLIM3 ABTB1 ACADM ACADS ACAP3 ACKR3 ACOX3 ACR ACSL6 ADAM10 ADAM33 ADAM9 ADAMTS10 ADAMTS19 ADAMTS7 ADCY6 ADGRB1 ADGRL4 ADHFE1 ADM ADRB2 AFAP1 AGBL3 AGER AGTR1 AGTR2 AHCYL1 AIFM2 AJM1 AK5 AKAP12 AKAP14 AKAP8L ALDH1A3 ALDH3B1 ALDH9A1 ALDOA ALKBH2 ALOX15 ALPK2 ALPK3 ALX3 AMDHD1 AMN1 AMOTL2 AMPD2 AMT ANGEL2 ANGPTL1 ANGPTL2 ANGPTL5 ANGPTL7 ANK1 ANKEF1 ANKRD13B ANKRD13D ANKRD23 ANKRD26 ANPEP ANTXR2 ANXA11 AOC1 APLF APOA1 APOLD1 ARFGAP3 ARHGAP18 ARHGEF10 ARHGEF3 ARID4A ARL13B ARL14EPL ARMCX1 ARMCX3 ARRDC4 ARSG ARSK ASB10 ASIC2 ASIP ASPA ATF5 ATG4C ATOH8 ATP2C2 ATP8B4 ATXN1 AUTS2 AXL B3GALT1 B3GLCT B3GNT6 B4GALNT1 BAIAP2L2 BBIP1 BCHE BCLAF3 BEND5 BICRA BMP3 BMP5 BMPER BRCC3 BRMS1L BTBD8 BTNL9 C17orf100 C1QTNF2 C1R C1S C2 C3AR1 C4A C7 CA5B CACNA1A CACNA2D1 CACNB1 CAD CAPN5 CARD11 CASP7 CASP8 CAST CAT CATSPERE CATSPERQ CAVIN2 CBLN2 CCDC14 CCDC141 CCDC146 CCDC15 CCDC150 CCDC3 CCDC30 CCDC39 CCDC40 CCDC8 CCDC88A CCL24 CCL25 CCN1 CCN2 CCN5 CCNI2 CCNL1 CD151 CD1D CD248 CD300LG CD302 CD34 CD38 CD5L CD99 CDAN1 CDC42EP2 CDHR4 CDK14 CDK3 CDKL1 CDKN1B CDKN1C CDS2 CENATAC CENPC CEP120 CEP164 CEP170 CEP57L1 CEP63 CEP70 CEP95 CFAP126 CFAP141 CFAP44 CFAP54 CFB CFH CFI CGGBP1 CHDH CHIC1 CHODL CHRDL1 CHRM1 CHRNA1 CHST13 CHST8 CHST9 CILP CITED1 CLASP2 CLCC1 CLDN5 CLEC1A CLK4 CLTRN CLU CLYBL CNMD CNRIP1 CNTFR CNTLN CNTNAP1 COL15A1 COL22A1 COL2A1 COL5A3 COL6A2 COL6A3 COL6A6 COLEC12 COQ8A CORO2B CORO6 CPAMD8 CPE CPEB1 CPLANE1 CPN1 CPNE8 CPNE9 CPT1B CPXM2 CR2 CRB1 CREB5 CRLF1 CRLS1 CSF1 CSPP1 CST3 CTC1 CTSL CXCL12 CXCL3 CYGB CYP27A1 CYP2D6 DAB1 DAPK1 DBN1 DCN DDAH2 DDIT3 DDIT4L DDR2 DENND1A DENND4B DFFB DGAT1 DHRS3 DHX57 DIS3L DKK2 DLL4 DMRT2 DMXL2 DNAJC18 DNASE1 DNER DNM1 DOCK11 DOCK6 DOK7 DPP7 DPYD DPYSL2 DQX1 DRC11 DRC8 DSE DTWD1 DUOX2 DUSP15 DUSP19 DYNC2I1 DZIP1 DZIP3 E2F6 EBF1 EBF3 EBPL ECM2 ECRG4 EFCAB7 EFEMP1 EGR1 EHBP1 EID1 EIF1B ELAPOR2 ELF2 ELMO2 ELMOD3 EML1 EN1 ENKUR ENPP1 ENTPD6 EPB41L2 EPB41L4A EPDR1 EPHA5 EPHX1 EPOR EPS15L1 EPS8 ERCC5 ERCC6L2 ERLIN2 ERMARD ESPNL EVC2 EZH1 F5 FAM124B FAM13C FAM151A FAM181B FAM186B FAM193B FAM20C FAM241A FAM3C FAM47E FANCG FAR1 FBLN2 FBXL2 FBXL3 FBXL8 FBXO10 FBXO11 FBXW5 FCHO2 FCRL1 FERMT2 FES FGD5 FGF10 FGF13 FGF14 FGF18 FGF2 FGF7 FGL2 FHL1 FHOD1 FIGN FITM1 FKBP14 FKBP8 FLI1 FLNB FLRT2 FLYWCH1 FMOD FN1 FNBP4 FNDC1 FNDC3B FOLH1 FRK FRRS1L FSTL1 FUCA2 FXYD1 GAA GAB1 GABBR1 GABRE GADD45G GALNT1 GALNT12 GALNT15 GALNT16 GAS1 GAS2 GATD1 GDAP1 GDF1 GEM GFRA4 GGN GJC1 GKAP1 GLB1L GLDN GLMN GLT8D2 GNB3 GNG11 GNG2 GORAB GP9 GPC3 GPC6 GPIHBP1 GPRC5B GPX8 GREB1 GRIA3 GRID1 GRIN3A GRP GSDMB GSN GSTT1 GUF1 GULP1 GYPC HAPLN2 HAS2 HAUS1 HAUS5 HCRTR1 HDAC7 HECTD3 HEPH HERPUD2 HESX1 HEXD HHIPL1 HIC1 HNMT HOXA1 HOXA2 HOXA3 HOXA5 HOXA6 HOXA7 HOXB2 HOXB3 HOXB4 HOXB5 HOXB6 HOXB7 HOXB8 HOXC4 HOXC5 HOXC6 HOXC8 HOXC9 HOXD8 HRCT1 HS3ST1 HSD17B1 HSDL1 HSF4 HTR6 HVCN1 HYKK IDUA IFFO1 IFNGR1 IFT122 IFT172 IFT74 IFT80 IGF2 IGFBP4 IKBKB IL11RA IMMP2L IMPACT INF2 INPP5E INSL6 INTS1 IQSEC1 IRAK1BP1 ISCU ISL2 ISLR ITGA11 ITGA2B ITGA5 JAK2 JAM3 JUN KANK3 KAT2B KCNA6 KCNB2 KCNH3 KCNK17 KCNQ1 KCNQ4 KCTD12 KCTD18 KIF25 KIFAP3 KLF10 KLF11 KLF2 KLHDC1 KLHL22 KLHL5 KLHL9 KTN1 L3MBTL1 LAMA4 LAMB1 LAMB2 LCA5 LCAT LCN6 LDB2 LGALS1 LGALS3BP LGI1 LHFPL2 LHFPL4 LHFPL6 LIN7A LMF2 LOX LOXL3 LPAR1 LPAR4 LPIN1 LRCH3 LRP1 LRP2BP LRRC17 LRRC34 LRRC40 LRRC46 LRRC49 LRRC61 LRRCC1 LRRN1 LRRN2 LSMEM2 LSP1 LTBP3 LTBP4 LUC7L LUC7L3 LVRN LYSMD2 LYVE1 MAGED1 MAGED4B MAGEE2 MAMDC2 MAMDC4 MAN1A1 MAN1C1 MAP1B MAP3K12 MAP6D1 MAP7D3 MARCKS MARK1 MARVELD1 MASP1 MBIP MBNL1 MCCD1 MDFIC MDH1B MEGF8 MEIS1 MEOX2 METTL8 MEX3B MFAP5 MFNG MGAT1 MGMT MIB2 MIER1 MIIP MLH1 MLXIPL MMP2 MNMIP1 MPZL1 MRC1 MRC2 MSANTD2 MSANTD3 MSR1 MSS51 MST1 MSX1 MTHFR MTMR11 MXRA8 MYADM MYBPH MYCBPAP MYL4 MYO7A MYOC MYOM1 N4BP2L1 NAA16 NAPEPLD NAV1 NBN NCALD NCEH1 NDN NDRG1 NDST3 NECTIN3 NEDD1 NEK1 NEURL4 NEXN NFATC4 NICOL1 NID1 NID2 NIPA1 NKAIN2 NKAIN3 NKAPL NLN NLRC4 NME9 NMNAT2 NNT NOS2 NOVA1 NPR1 NPR2 NR2F1 NR3C1 NR4A1 NR4A2 NREP NRK NRROS NRXN2 NSG1 NT5E NTNG1 NUCB1 NUMBL NYAP1 OAF OCIAD1 OCIAD2 ODAD1 ODF2L OGN OGT OLFML1 OLFML2B OMD OPTN OSBPL7 OSR2 OTULINL OVGP1 P2RX6 P2RY12 P2RY14 P4HA1 P4HTM PABPC5 PACC1 PAK5 PAPPA2 PARP3 PAXBP1 PCDH18 PCID2 PCNX4 PCOLCE2 PCSK4 PCSK5 PDE1A PDE4A PDK4 PDLIM7 PEG10 PEG3 PER1 PEX10 PFKFB3 PGBD1 PGD PGF PHF1 PHF11 PHKA2 PHKB PHKG1 PHLDB2 PHYH PHYHD1 PHYKPL PID1 PIDD1 PIEZO1 PIEZO2 PIP4P2 PITX2 PKD1 PKD1L3 PKD2 PKN1 PLA2G15 PLA2G2C PLA2G6 PLAGL1 PLCG1 PLCL1 PLEKHG2 PLEKHG7 PLEKHH3 PLK2 PLOD1 PLOD2 PLSCR4 PLXNA3 PLXND1 PMP2 PMP22 PODN PODXL2 POGZ POLG POLI POMT1 PORCN PPIP5K2 PPP1R36 PPP2R3A PPP2R5A PPP3CA PPP3CB PRDM6 PRICKLE1 PRIMPOL PRKACB PRKAG3 PRKCG PRKRA PROS1 PRPF39 PRPF40B PRR22 PRR7 PRRG1 PRRG3 PSIP1 PTAFR PTBP2 PTCH2 PTGDR PTGDS PTGS2 PTN PTPN12 PTPRS PUM1 PUS10 PUS7L PXDN PYY RAB23 RAB2B RAB33B RAB40B RAB8B RAB9B RANBP17 RAP1A RASIP1 RBM39 RBM43 RBM5 RBMX2 RCN1 RDH5 RDX REEP2 RFLNA RFX2 RGS13 RGS4 RGS9 RHBDF1 RHBDL1 RILP RIPK3 RNASE4 RNF125 ROBO4 ROGDI RPAP3 RPRM RPS6KA5 RSAD1 RSPH10B RSRC2 RSU1 RUFY3 RUNX1T1 RXFP2 RYR1 S100A6 S1PR1 SAP25 SAT2 SAV1 SAXO6 SCARA5 SCARF1 SCARF2 SCCPDH SCG3 SCML2 SCPEP1 SCRN1 SCRN2 SCUBE2 SDCCAG8 SDK1 SEC16B SELENON SELENOP SEMA3B SENP6 SEPTIN7 SERINC1 SERPINE1 SERPING1 SESTD1 SETD6 SF3B1 SFR1 SFRP2 SFRP4 SFRP5 SFSWAP SGCB SGCE SGCG SGO2 SGSH SH3GL2 SHLD2 SIAE SIAH1 SIGLEC1 SKAP2 SLC12A7 SLC16A1 SLC19A1 SLC19A3 SLC22A17 SLC23A3 SLC25A21 SLC25A28 SLC2A1 SLC2A3 SLC35A5 SLC35G2 SLC36A4 SLC43A1 SLC43A3 SLC46A3 SLC4A11 SLC4A3 SLC6A4 SLC9A5 SLIT3 SMC3 SMG6 SNRNP48 SNX10 SNX18 SOD3 SON SOX12 SPACA6 SPATA20 SPATA6L SPATA7 SPEM1 SPG21 SPMAP1 SPSB1 SPSB4 SPTBN1 SQOR SREK1IP1 SRRM5 SRSF12 SRSF4 SRSF6 SSC5D ST3GAL2 ST3GAL6 ST8SIA5 STAB1 STING1 STK32B STX2 SULT1A1 SVEP1 SWT1 SYDE1 SYN3 SYPL2 SYT4 TADA3 TAF1A TAF1C TAF7 TAOK3 TBC1D12 TBC1D15 TBC1D19 TBXA2R TCAF1 TCEA2 TDRD12 TEKT3 TENM3 TEP1 TERF1 TESK1 TEX22 TEX9 TFPI THAP12 THAP3 THAP8 THBS3 THNSL1 THPO THUMPD2 TIGD7 TIMP2 TIMP4 TKT TLCD3B TLCD5 TLN1 TLN2 TLR1 TLR3 TMEM100 TMEM175 TMEM176A TMEM200B TMEM220 TMEM225B TMEM232 TMEM237 TMEM243 TMEM263 TMEM42 TMEM44 TMEM67 TMEM81 TMEM82 TMEM8B TMIGD3 TMOD1 TMOD4 TNFAIP6 TNFRSF17 TNFSF13 TNNI2 TNNT2 TNS1 TNS2 TNXB TOMM20L TOX3 TPPP TPPP3 TPST1 TRAM1L1 TRIM31 TRIP10 TRMT1L TRMT44 TRPC6 TSC2 TSHZ3 TSPAN12 TSPAN32 TSPAN4 TSPYL5 TTC21A TTC23 TTC7B TTLL1 TUSC3 TWIST1 TWSG1 TXNIP TXNRD3 U2SURP UGGT2 UHRF2 ULK2 UMAD1 UPF3B UPK3B UROC1 USP33 USP53 VEGFD VIT VNN1 VOPP1 VSIG10L2 VSIG2 VSIG4 VWA3B WDR17 WDR19 WDR27 WDR97 WIPF3 WNT11 WNT2B WSB1 WSCD2 WTIP XDH XPO1 YARS2 YPEL1 ZBED8 ZCCHC8 ZCRB1 ZCWPW1 ZDHHC1 ZEB1 ZFP30 ZFP36 ZFP36L1 ZFP82 ZKSCAN5 ZMYM1 ZMYM3 ZMYM6 ZNF142 ZNF181 ZNF197 ZNF202 ZNF25 ZNF26 ZNF260 ZNF268 ZNF274 ZNF283 ZNF33B ZNF345 ZNF354B ZNF37A ZNF382 ZNF383 ZNF404 ZNF454 ZNF467 ZNF470 ZNF524 ZNF555 ZNF568 ZNF569 ZNF572 ZNF624 ZNF644 ZNF653 ZNF660 ZNF667 ZNF672 ZNF674 ZNF772 ZSCAN26 ZSWIM7

Column: Table1.xlsx-Table_S4-Unnamed_8
Genes (284): ABCA12 ABHD2 ACER1 ACP7 ACSBG1 ADGRF4 ADGRG1 AGAP2 AMMECR1 ANO3 ANXA9 ARAP2 ARHGEF19 ARHGEF4 ARHGEF5 ARID3A ASPM ATG4D ATG9B ATP13A4 ATP6V0A4 B4GALNT4 BAIAP2L1 BAMBI BARX2 BCL11A BNC1 BSPRY BTC BUB1B C7orf57 CAMSAP3 CBLC CBS CCND2 CDC50B CDCP1 CDH1 CDK6 CDS1 CENPE CENPF CES3 CES4A CGN CLDN1 CLSPN CNNM1 CRACDL CRYBG2 CXADR CYP4F22 DENND11 DENND2D DHCR7 DLX3 DNASE1L2 DSC2 DSC3 DSG2 DSG3 DSP E2F2 EFNA4 EGR3 EHF ELF5 ELMO3 EMP2 ENDOU ENPP3 EPB41L4B EPHA1 EPHB6 EPN3 ERBB3 ESPL1 ESRP1 ESRP2 ESYT3 ETV4 ETV5 EZH2 F2RL1 FA2H FAM110A FAM167A FAM234B FGFR2 FGFR3 FHDC1 FHIP1A FMN1 FMO2 FUT1 FZD10 FZD3 GAN GATA3 GINS2 GJB3 GPR143 GPRIN2 GRB7 GRHL1 GRHL2 GRHL3 GRIP1 GRTP1 GSE1 GTF2IRD1 H4C6 HDAC10 HEPHL1 HMGCS1 HOXC13 HSPA4L IFNLR1 IGSF9 IL20RA ILDR1 INAVA IRF6 IRX4 JARID2 JUP KASH5 KCNK2 KCTD1 KIF11 KIF14 KIF20A KIF22 KLC3 KLK11 KLK12 KLRG2 KRT14 KRT15 KRT25 KRT27 KRT28 KRT5 KRT72 KRT73 KRT79 KRT80 LAD1 LARGE2 LHX2 LIMK2 LIPM LLGL2 LMNB1 LPAR2 LRP2 LYPD3 LYPD6 MAB21L4 MAP7 MBOAT2 MFAP3L MKI67 MPZL3 MSX2 MYCN MYO5B NECTIN4 NEK2 NIPAL1 NRG2 OVOL1 PADI3 PANK1 PARD6B PDE7A PENK PERM1 PKP1 PKP3 PLA2G3 PLA2G4B PLA2G4E PLCH2 PLEKHG6 PLK3 PNPLA1 PPP1R14D PRC1 PRDM1 PRKX PRLR PRSS12 PRSS22 PRSS8 PSAPL1 PTK6 PTK7 PTPRF RAB11FIP4 RAB27B RAB38 RBBP8NL RELT RGS12 RHBG RIPK4 RNF149 RNF222 RNF39 RNF43 RORA S1PR5 SACK1B SACK1C SACK1D SACK1G SACK1H SAMD11 SCARB1 SDC1 SEC14L4 SEMA4A SERPINB5 SERTAD4 SH3RF2 SHROOM3 SLC22A23 SLC22A31 SLC22A5 SLC27A4 SLC45A4 SLC5A8 SLC5A9 SLC9A2 SORT1 SP6 SPAG5 SPINT1 SPTBN2 SQLE ST14 SUSD2 SYTL1 TACSTD2 TCHH TFAP2A TFAP2C TFDP2 TGFA TGM1 TGM5 TINCR TLCD4 TMEM116 TMEM229B TMEM79 TMEM86A TNK1 TOP2A TP63 TPX2 TRAF4 TRIM14 TRIM29 TRIM36 TROAP TRPV3 TTC39B TTC39C UBXN2A UHRF1 UNC93A VDR VIPR1 VSNL1 WNT3 WNT5A WNT7B WWC1 XKRX YOD1 ZDHHC21 ZNF750

Column: Table1.xlsx-Table_S4-Unnamed_9
Genes (54): ACKR3 ADAM9 ADM AGTR1 ANGPTL5 ANTXR2 ARL14EPL ASIP CCDC3 CD34 CHRDL1 CLTRN CPEB1 CPNE8 CST3 DCN DRC8 ECM2 ELAPOR2 EML1 FSTL1 GALNT15 GALNT16 GEM GRID1 HOXC4 HOXC5 HOXC6 INSL6 LYVE1 MAMDC2 MFAP5 NDRG1 NID1 OPTN PCSK5 PDE1A PDK4 PLOD2 PROS1 SCARA5 SCRN1 SELENOP SERPINE1 SESTD1 SFRP4 SPSB1 STX2 SULT1A1 THBS3 TIMP2 TPPP3 TPST1 TRIP10
